Paper: PMC11476634
Source: Rummagene, which extracts columns of genes from supplementary tables. Genes are given as human symbols even where the study used another organism, and not in the table's order.

Column: ijms-25-10417.nxml-Table_1-Gene_Name
Genes (23): CPSF2, CPSF7, DDX1, ERAL1, FIP1L1, HNRNPA0, HNRNPA3, LARP6, MATR3, NONO, P3H1, PRMT1, RBFOX2, RBM47, RBMS2, SAFB, SF3A3, TSLIG3B, U2SURP, YBX2, YBX3, ZC3H7A, ZNF385A
